Paper: PMC9118154 (part 2 of 3)
Source: Rummagene, which extracts columns of genes from supplementary tables. Genes are given as human symbols even where the study used another organism, and not in the table's order.

Column: mmc4.xlsx-KO_enriched-ENSEMBL
Genes (1496): CCDC3, GTF3C1, SRSF7, FAM81A, CDH1, RAB25, TMEM44, SMARCA4, KIAA1671, COL23A1, PRDM8, TEAD3, GATB, MSX1, TPM2, KCNA1, ME3, HUNK, CDCA2, KCNIP1, LGI2, UBE2O, SQOR, PGD, DDX59, FAM181B, FOXA1, RPL22L1, MPPED1, EPB41L4A, AFF1, DOCK2, LRIG3, NMBR, SLC1A3, CYP1A1, TMEM33, IFT70B, LRBA, NBAS, DIPK2A, NOD1, CLK1, IKBKB, LRRC30, ANGPT4, CD247, APCDD1L, LRRC74A, IER3, AGAP3, RORA, SIM2, LMX1B, ZNF860, COL13A1, FN1, IGF1R, SIPA1L1, RPP25, SYNE3, OR5M11, TLE4, GATA3, FAM135B, STON2, PPFIBP1, KYNU, CPA5, CDH22, PLPPR1, SESN3, FKBP5, CD22, BMF, SOX11, STK10, GLS2, CFAP53, GLIPR1, HAND1, ALX1, TIMP1, HERC1, SCCPDH, AKT1, BRDT, RCC2, MX2, ARAP1, CRIM1, CCDC33, NCOR2, MSC, PKNOX2, UBR4, INSIG2, PTH1R, LRRFIP1, NPY4R, CYP11B1, IFT70A, TCF7, PRELID2, RTL5, NAPG, SP3, ANO1, DHODH, SCMH1, PLEKHM3, RBM20, IGLON5, MITF, GALR1, MED30, DAW1, B4GALNT3, RFX4, APOL3, CRYBG1, LSM8, MCTP2, TMCC2, CXCL12, TERF1, LRRK1, AKAP7, MICAL2, BCL11B, SETD4, KANK1, BDH1, SCUBE3, TIMM21, CENPP, ADRA1B, KCNN3, FZD8, SSTR1, PLXNA1, PROKR2, HVCN1, LDLRAD4, PIK3CD, ANKRD26, GNPDA2, MAST2, CIBAR1, VANGL1, IL2, SMOC2, SULF1, CACNA1I, RASAL1, TIMP3, AHCY, SALL3, ABCC1, TRPC7, CHRDL2, ENOX1, CAP2, UTP18, PSMB1, SPTBN1, ARHGAP20, ZBTB40, WDR11, MBD2, NUMB, GMPR, SYNDIG1, EPHB3, FZD7, SMARCE1, ARID4B, ATRN, PLXDC2, HELZ, TBXAS1, TRIM2, USP25, RXRG, TENM2, LYPLAL1, ADHFE1, TENM1, CHRNA1, SELENOW, FOXL2, ROR1, GRM2, DISP3, TSPAN18, PCED1B, DLG1, SIRT4, ABCC4, MAP3K1, EIF4G3, ZIC3, AP1S2, IQSEC1, HEY2, SI, CBLN1, TRAPPC9, FBN1, SKIC3, INSC, XPC, GPER1, TMIE, UGT1A9, WDFY4, ATP6V0A1, RBM17, PLXND1, TRMT9B, AJUBA, NXF1, TXNRD1, DACH1, MID1IP1, TGFBR3, POU3F4, DENND1A, PKDCC, NCKAP5L, CD83, LGI1, TOB1, SEMA6B, RHBDD2, CD226, ANKRD6, TMEM9, IGLL1, APP, ZFP90, TRIM15, ZBTB10, PDZRN3, CDK15, NRXN1, PTK2, DAD1, PLEKHH2, CABP1, KIF16B, CWC27, RFC3, SLC14A2, CTDSPL, ZNF519, PIK3R1, MIEF1, PGM3, RPL39L, TTC9, ABCC3, PDK2, ETV3, LSM3, GSE1, ADRB1, PSD3, BARHL2, TMPRSS13, RRAGC, CRTAC1, GET4, PAX2, SLC7A8, WWP1, BCL9, LSM14A, TBX4, ARSI, LRRC47, ADGRG1, PEX14, SCARA5, LRATD2, JADE1, DIAPH3, VANGL2, HIF1AN, FANK1, SLC35D4, PBX1, ARID1B, NCAM1, WDR59, SEC31B, MCC, STX6, HPCAL1, ANKS1A, DUT, LSM4, PLK2, TMTC2, ODF4, CDK17, SYNPO, KCTD11, IRX1, BCR, FAM20C, CFAP95, TLE1, CARHSP1, GBX2, BCL9L, COMT, TRIOBP, RAPGEF1, MAP3K5, GABRG3, MGMT, DAGLA, STIM2, LRRC8A, SKAP1, CST5, ELL, EML6, PRKG1, DYNC1I2, PLPP7, THSD4, CLXN, ITGA5, NUF2, MESP1, NRP2, RSPH14, ERCC6L2, TRIB2, ARHGAP35, RBM47, MIDEAS, SFRP1, TENM4, SLC19A1, MAGEL2, INTU, SOX14, RNF133, ALDH1A3, C2CD5, NXN, RHOH, PRR5L, SERPINH1, MRTFA, NAT8, PIP4K2B, C9orf72, SNN, FAM124B, KDM4C, KCNK5, KCNMA1, LGI4, FBXW8, ANGPTL4, HS6ST2, GRID1, TM4SF4, IL1RAPL2, TAS1R2, EFNA5, LYPD1, GRIA1, FSIP1, IRF2BPL, HEXIM1, POU2AF2, CACNA2D3, DOCK9, PADI6, INSYN2B, SLC15A4, EML4, MELTF, MOG, DMTN, GAPT, TACR1, MYH11, EVL, GATAD2A, DOK4, PPP1R12B, KCNK9, PHF3, FYN, FBLN1, XKR6, MRM1, DKK3, UBALD1, SLC6A1, VWA3A, TIAM1, CMKLR1, OLFM1, FBXO3, ETV7, HPN, KCNIP2, GRIK3, CRIPTO, ETV6, PLXNA2, KIAA1217, MRPS23, ARHGAP30, RAB3B, KCTD15, ARHGAP26, GSC, CBFA2T3, LRRN3, ZBTB16, SUDS3, NDST4, TMEM17, TP53BP2, GYPC, NMNAT2, SDK2, CHRM4, ARG1, TMEM63C, SMCO4, SLC30A8, SEPTIN3, SLC9A9, SH2D4A, SPACA9, TMEM184A, PAQR5, OMA1, RBBP8, EIF2B2, TARS2, ATPSCKMT, PARP10, LRRC1, AMOTL1, ACSS1, CPN2, CDC16, LMNB1, DRAXIN, PRMT1, GALNT17, MAGEE1, SLC26A5, TCF4, TGOLN2, HMGA2, ACTL8, CCND2, PLET1, IPCEF1, FRMD3, KY, CHSY1, SETD7, DRD5, DNAH1, CYRIA, LRP6, DIP2C, FMOD, PTPMT1, CIT, GCNT2, PPP1R15A, FOLR1, EPHB1, LEMD2, HIVEP2, ADAMTS8, RHCG, OTOP3, SLC35F4, C8orf34, EBF1, SLC22A15, TACC1, ECE1, SLC2A13, IKZF3, TRNP1, ZBTB7C, PCSK5, RGS9, TP53AIP1, GATA4, VEGFA, SRSF5, ANXA13, HNMT, HCN4, ETS1, SMIM24, SEMA5B, FGF17, EEF2KMT, NAV3, LRRN2, NKD1, LARS2, CSF2, DLGAP1, EXOC1, PARVG, SMYD2, VGLL4, RAB38, NRP1, ENTPD4, PCBD1, PDHB, PIP5K1B, IPO5, ANKRD55, FSCB, RUFY4, DDX18, NPAS1, ZHX2, AAR2, PFDN1, ADAMTSL3, CACNG5, RYBP, PNOC, CEACAM1, ARHGEF18, TEP1, FGFR2, OLFM4, RUBCNL, XIRP2, VPS37A, KIF26A, NOS1, NRIP1, VWA3B, ATXN7, RGS6, GPR137B, SLC44A3, CHMP1B, TYW5, FLT1, ZEB2, AIRIM, FIGNL1, CNOT2, CCT5, TMEM200A, EPHA4, CYP1B1, SULF2, ANGPTL2, JARID2, GAK, CMTM7, PSAT1, ENPP1, PRPS2, NR3C1, PROSER2, PTPA, KHDRBS3, PARD3B, LIPC, GLIS3, SERPINE2, MTHFR, GAS7, DEUP1, SHANK2, NAV2, BMP2, ERC1, BMP3, GADD45B, ZNF587, CRYGN, PRCD, SERP2, NTM, UGP2, ZNF367, LIMD1, LMOD2, BICRAL, CDH23, SEPTIN9, GPR45, KLF6, CLSTN2, PIEZO2, ZNF608, PAX9, NOL3, SAXO6, RXRA, FLNB, HABP2, LY9, SRP9, PARD3, BEND2, ETAA1, EFCAB13, PNLIP, TRAPPC10, CD8A, LYPD2, ABR, CIPC, MROH2B, CNTNAP2, CCR4, SERTAD2, SBK2, BRINP3, PHLDA1, KCNK12, IRX3, C14orf180, WFS1, SEC24B, FOXP1, SHISAL1, SPOCK1, TNFRSF8, UTP14A, ENPEP, MAN2B1, SNAI1, ISCA2, SLC6A6, EPS15L1, BCKDHB, GALNT15, IPMK, TMEM222, SMAD3, PTN, EFNB3, PPARD, SH2D4B, COL6A1, SASH1, EXOC5, OR5AU1, POLE, POLL, NKX2-5, NCR2, CRABP1, PRICKLE1, SSU72, GRM4, SLC2A10, JCAD, TRABD2B, RASSF3, NKAIN4, CTLA4, POU5F1B, ZNF507, TPRKB, AOAH, HRK, SMARCA2, ATP7B, PDCD2L, SLC52A1, TTC28, UNCX, NTN1, C12orf75, RTN4R, TRIM42, SPATA31H1, IRX4, LHFPL2, PNPLA1, MESP2, SEC14L1, SAXO1, SEC16B, C1orf94, SPRR2F, COQ2, CLDN11, NINJ2, CD101, IFT43, ZNF423, HAAO, ANGPT2, ABTB3, HIVEP3, OR6V1, TCOF1, CDCP1, IL37, CACNA1G, SIX5, ICOS, VCF2, MYOF, GPR176, DCTD, BTG2, GCNT1, RAB7A, PIEZO1, EXTL3, RMI2, NFIX, ST6GALNAC3, UBR5, BRIP1, SFR1, PCBP3, SPRY4, CCT6B, FADD, CDH12, EIF4H, MYO19, NTF4, HEG1, MEIOC, SLC1A5, SLC1A7, DNAH14, TENM3, MARCHF8, CCDC90B, SKOR1, CDKAL1, ANO4, FAT3, ATP5PD, CTIF, SHROOM3, SEMA3F, ELFN2, LDLRAD3, WIPF1, FLRT2, ADCYAP1R1, ADGRB2, IREB2, JAK1, TSC22D2, RAB12, RGMA, VSTM5, PREX1, PPP6R2, EVPL, OXNAD1, MGST2, PCOLCE2, TMEM40, RBM38, IRF4, GTF2IRD1, DAB1, NSMCE3, ATOX1, KCNMB2, UBE2H, HRH2, PDE4B, ART1, POC1B, PELI2, NUP214, MAPRE2, PROZ, PDCD6IP, TRIO, SSBP3, RPS14, SFXN4, CARMIL1, MARK2, ATP2B4, LAMC3, PTHLH, ANGPT1, SMAD2, LINGO1, SUGCT, PACSIN2, CHORDC1, TPGS1, SH3PXD2A, CCDC196, FRMD4B, PHETA1, HDAC9, TRANK1, CCR2, RASL10B, UNC5D, TNS2, FAM241B, SPATA13, TINCR, TNS1, FAM180A, BARHL1, CHRM5, EXT1, B4GALT5, C19orf44, BCOR, SBF2, PLSCR4, TBCEL, STC2, PRDM12, UBE2V2, PLCB1, UQCRFS1, GABRA5, VIPAS39, SMARCB1, IYD, TMEM175, RCC1, CD274, CLIP2, BCL2L11, FAM170A, SH3YL1, FAM9B, EHMT1, SATB1, NPL, SIAH2, IFRD1, DACT2, KIT, SAMD11, CEACAM21, NEDD9, GOT2, ADAMTS17, SP6, PRDM1, GFRA1, KCNH6, TCF7L2, CBR4, TET3, ENO4, ARHGEF28, UNC5A, SNRNP35, GFRA2, SIPA1L2, FRYL, KCTD14, NR2F1, TPBG, QRFPR, RIOK3, SARAF, CES4A, ACOXL, PYDC2, GC, CHRNB3, GALNT6, CALML5, SNAPC5, LYRM4, SHROOM2, MARCKS, MALL, RARG, TSSK4, SCN7A, EHD2, PCSK2, C2CD2, FHIP1A, ARHGEF10, SLC20A1, HROB, BTBD9, IDH2, GPRC5B, PODXL, ADAMTS16, CCDC34, FRZB, KCNT2, KIF18B, ESRRB, CDA, ZDHHC19, BCAR3, MYO18B, NELFCD, VRK1, CUX1, MFHAS1, SATB2, DRD3, PALLD, FGD4, TSC22D3, DAB2IP, KLHL6, NR2E3, FCRL6, OPCML, GPR12, HK1, UACA, TESC, KANK4, MAPK10, DMBT1, BRINP2, TFRC, PTGFRN, ASPHD2, PSMB2, TBC1D9, MACF1, SLC8A1, CCRL2, TTC36, ACBD3, MLXIP, CYP26A1, SLC51A, CER1, SNX20, CRB2, ICA1, CHRNA7, HS6ST1, VWC2, ADGRL2, RBMS3, HDC, DPP10, NLGN4X, P3H2, PLAUR, WDR93, ORC5, STPG3, ABHD12B, LDLR, SGMS1, MAP3K9, UBE2NL, NFKBIA, TNRC18, CLNK, CASP3, RERE, CACNA1B, TSKU, TBC1D8, DIAPH1, MYO10, ARK2C, SLC4A5, MYO6, PTPRJ, KCTD21, FGF4, CTTNBP2NL, PDE1A, EFNA3, SLC1A2, TWIST2, C11orf91, TMEM131L, C5orf15, PDGFRA, PDE9A, RNF220, HHLA2, ARHGEF10L, CRYL1, MSI1, ADGRD1, ZFP1, PFKP, PIKFYVE, PTPRG, UCK1, AHDC1, MYMK, RPTOR, ACACA, MAP4K4, DYNC2I1, AACS, SNX29, SYT13, THOC1, TNFSF14, ATP6V1E2, GAP43, BTBD16, DKK1, FNDC3B, TSPAN9, FAM124A, SLCO3A1, CSMD2, WDR27, THBS2, TMTC4, LTBP4, CA8, PANX1, WNT3, ID4, USP13, TBX3, RASAL2, SCML4, LRRC43, KLF4, CPEB2, LHX5, FAM131C, SFRP2, SIX3, PLXNA4, HOPX, SPRED1, ALPK2, MYO5B, FXN, ATP5MC3, SOX4, CFAP46, MOK, TMEM38B, NDST1, SHISA6, NDFIP1, CSF3R, CASZ1, MAOA, IPO8, SLC16A5, EPN2, TNP1, FUT5, VPS8, TAFA3, DPF3, NOD2, F3, ABI3BP, EFNB1, ZNF664, HACE1, DUSP26, PAFAH2, CPN1, CDH2, SOX2, ARHGEF19, FAM120A, MAN1C1, GABRP, KCNG1, GALNT2, TMEM132B, CPNE5, PCDH7, JADE2, FHDC1, BAALC, KLF9, C1QTNF7, CALML3, CPNE4, DKK4, WDPCP, NTF3, TRIM26, TBC1D32, C8orf48, JAKMIP1, KCTD3, XPO6, SPRYD3, CCNH, SRGAP1, CAPN13, SV2C, RAB11FIP4, CECR2, TSPAN17, GPC4, FBLN5, MYT1L, AGPAT3, ATP11A, CDKN2AIP, SLC2A9, LRRC56, MTCL1, CAPN8, CSTA, OVCH2, LYZL1, GJD4, DOK6, GCFC2, PSMG4, EP400, NHLRC3, RASGEF1C, FRMD1, IER5, CDCA7L, CTAG1B, RPA4, PHYKPL, ATXN7L1, CTTN, NLRC3, SLC9A8, FSTL4, CEMIP2, SYTL1, TMEM132D, CYTH1, ZNF691, SMIM21, STX8, ARTN, VPS37B, MYOM2, PCNX2, ANKS1B, APC, CA14, MDGA1, MLN, SMKR1, ST6GAL1, MEP1A, ROR2, TLE3, NEFL, RALGAPA2, ALDH1A1, SV2B, PTGES, ADCY9, MACROD2, IL7R, CEP55, PRKD1, REPIN1, ANKS6, AMELY, SLC15A5, RIPPLY1, PSMC1, PNMT, BORCS6, SLC20A2, LMO2, GNA12, TTLL12, TTPAL, SEMA6D, PDHA1, OPRK1, NTRK3, GNA14, TGFA, CACNA1C, LRRC2, TMEM154, SDK1, CLRN1, SLC22A23, GPR26, MRO, TTF2, PUS10, TMEM14C, RPL38, NFAM1, CABLES1, COX7A1, MTMR1, CKM, KCNIP4, NTN4, HS3ST1, SYT7, ASB7, PKP4, SALL2, CCR7, PPP1R14C, ITGB5, HSPA1L, RUNX3, BUD13, FAM20B, UMODL1, TACO1, PTPN1, RORB, C1orf226, ORAI3, ACVR2A, ANK2, PJA1, HTRA1, L1CAM, SPDEF, STRIP2, GINS3, PGRMC2, KCNE4, GNGT1, ZSWIM2, KATNAL1, C4orf51, PAX7, KDR, H2BC9, HES1, MICALL2, FRAS1, VDAC1, CLINT1, CXCR4, FUT8, EPAS1, SLC16A2, RASGRP1, DICER1, DACT1, KLF7, ST8SIA2, FOXC1, BRINP1, PSME3IP1, ALPP, CARTPT, TPM1, HS1BP3, BOD1, KIF4B, DAPK1, LRP8, LMX1A, C8orf89, FGD2, B4GALNT2, CLMN, TNIK, FUT9, MKX, OR52K2, SOX21, AOPEP, HEXB, SLC7A1, PPP1R16B, KIF5C, NR5A2, GARIN6, CERK, DOHH, IMPA2, RYK, FOXB2, IGSF21, MAGEF1, TCP11L1, STARD13, MBNL3, EVX1, UNC5B, AGO2, GAREM1, SPATA31A6, TBC1D23, CCDC88C, MYRF, NRXN3, TRPC4AP, KDM4B, MCTP1, CCDC93, HTR1E, PTPRO, SPATA31D1, WARS1, ARRDC4, CTSZ, CEL, ARHGAP40, CCDC85C, PLA2G4E, CFAP144, CPOX, MAPKAP1, RPH3A, RFTN1, NUP133, LHX1, RABGAP1L, FGD6, ARID3B, LYZL2, TXN2, PARP1, SMARCD3, ISX, PTPRS, PSMB5, NRN1, DLC1, WNT7A, RBFOX1, MAP3K7, KCNJ5, GDF10, ADGRL1, NT5C2, BHLHA9, FIBIN, OSTF1, USP12, MPP2, GARIN4, ASIC1, CTDSP1, KLHDC7A, TTYH3, SDHAF1, ZMAT4, TASL, CENPF, PAPPA2, XPNPEP1, COL1A2, SNED1, POLR2F, MSL1, GPR39, NCOA4, CAMK2A, SND1, SPATA2, KCTD6, LAPTM4B, SFSWAP, PPP2R2B, AZIN1, NKX6-1, JPH4, MDGA2, NPFFR2, GFOD1, SLC39A14, ZSCAN5A, GLIS1, GIPR, SYNJ1, ABCA4, FANCC, RHOD, DMRTB1, SDC1, KIZ, CDH4, LINGO2, MAPK4, OTX2, ST6GAL2, BMPER, CBR1, PRSS55, CHIT1, CDC7, TRIM32, APCDD1, CXXC5, ARL4C, SERPINB9, ZNF362, UBTD1, FOXP4, TMEM190, TBX2, CDK18, SNTG1, GRIN2A, PRKCH, ADD1, STX17, MAB21L3, KSR1, SALL1, ODAD2, CSMD1, SLC25A13, TECTA, COL6A5, KCTD8, DUSP4, AUTS2, EOMES, CHST15, NUP93, ADGRL3, RUNX1, RBM19, ALDH1B1, MIXL1, MYOZ3, GOSR2, ZNF326, PTAFR, CCL26, ZFAND3, LIMCH1, SOWAHC, GALNT12, EBF2, KLHL29, MEIS1, CSK, SMTNL1, KCTD16, LYST, ARPP21, BIN1, E2F8, PIK3C3, ANAPC16, RRAS2, EPM2A, TIPE1, RGS3, ZNF516, BICD2, DNALI1, TNR, SLC45A2, ZNF385C, ASTN1, DLG2, ZNF804A, SKA1, KLF3, CYGB, CHST11, STEAP3, PARN, TBC1D2, ST7, KCNJ12, RTN4RL1

Column: mmc4.xlsx-KO_enriched-SYMBOL
Genes (1502): TMEM17, MEP1A, GAP43, TBC1D8, LARS2, SLC16A5, RASL10B, PLEKHH2, JARID2, PTGES, NTRK3, MYO19, RASAL2, MAN2B1, RAB12, ORC5, ARID1B, ANO1, PIEZO1, TWIST2, RNF220, TECTA, PIP4K2B, NCR2, ODAD2, MIXL1, MAGEE1, ZNF860, KIAA1217, NTM, PKNOX2, DHODH, TNS1, CABLES1, ENTPD4, PROZ, DAPK1, GBX2, PLPP7, CPA5, ABR, SSTR1, MKX, GIPR, FBLN1, SLC22A15, GPR137B, RSPH14, CYRIA, KANK4, CBR1, CFAP53, PRICKLE1, DMBT1, SUDS3, TLE3, MOK, CSMD1, SLC8A1, RHBDD2, LRATD2, DOHH, CHRNA1, SPATA31C2, CCDC34, NFIX, DAD1, SCML4, FAM20C, PREX1, MGST2, IL7R, STON2, TENM4, PHYKPL, DLGAP2, NRN1, SPRYD3, MYO18B, INSYN2B, UQCRFS1, VCF2, INSIG2, GFOD1, TSC22D2, UGP2, MRM1, TMTC2, CRIPTO, RFLNA, PODXL, DOCK9, FANCC, BMPER, PDHA1, BRINP2, FGD2, TARS2, MCTP1, SMARCB1, NEDD9, PPARD, GARIN6, GALNT6, TBXAS1, EFCAB13, HMGA2, DAB1, TERF1, TTC28, PDCD2L, SMIM21, ARHGEF18, SLC2A10, CLINT1, VIPAS39, ARPP21, PDCD6IP, LYZL1, MARCKS, SGMS1, LGI2, RNF133, NRP1, RORA, LINGO2, CDH12, AGAP3, SDC1, MRO, MSI1, CFAP144, MAP3K5, SLC35F4, CRB2, CRTAC1, ELL, PYDC2, ADAMTS17, FHDC1, CALML3, MYOZ3, SH2D4A, SKOR1, AFF1, PRSS55, ARHGAP40, AMOTL1, SEC14L1, FOXA1, LRBA, SLC6A6, MAPRE2, SERTAD2, PHF3, HAAO, ALDH1B1, KCNIP4, KIF18B, RGS6, INSC, DMTN, ZSWIM2, PAPPA2, RGMA, LIPC, SIRT4, BMP2, UNC5A, NKX2-5, TCF7, RERE, TTYH3, CECR2, MAPK4, CCT5, ERC1, PLA2G4E, MAP4K4, HROB, TLE1, CD247, SDHAF1, UBTD1, BCAR3, KRTAP5-5, LHFPL2, HSPA1L, LTBP4, ASB7, NPY4R, TSKU, DNAH14, NTN1, ZBTB16, MEIOC, CTSZ, ACOXL, TMEM132D, PNPLA1, COL1A2, BUD13, CDCP1, NRP2, CDKN2AIP, RFTN1, TMEM63C, RARG, ASIC1, IPCEF1, SLC14A2, HS6ST1, PHETA1, MYO10, LIMD1, B4GALT5, STEAP3, RBM17, KCTD6, VPS8, RAB25, FAM120A, GALR1, CHST15, FOXP1, MACROD2, CERK, NKX6-1, ANKRD6, TMEM175, SERP2, CAMK2A, JADE2, LYRM4, MLXIP, FGFR2, FAM135B, EEF2KMT, GSC, ETV6, VWA3B, PCSK5, NDST4, PARD3, CSF3R, TSPAN18, KIZ, FGD6, PELI2, PDK2, ADRB1, STK10, CPEB2, SLC6A1, SMIM24, PTPA, GARIN4, CHRM4, SNED1, LYST, SFXN4, EIF4G3, SCMH1, ZNF608, IPO8, POU5F1B, BEND2, SEC24B, GTF2IRD1, EP400, WDFY4, DPF3, RBM19, EIF4H, KCNE4, UNCX, CBR4, PEX14, CDA, CCND2, SP3, B4GALNT3, BOD1, KY, ANKRD26, AJUBA, SERPINB9, C9orf72, UMODL1, SYNDIG1, DYNC2I1, MESP2, PSAT1, ACTL8, DMRTB1, TRIOBP, RTN4RL1, CACNG5, XIRP2, CTTNBP2NL, KATNAL1, SND1, EML4, RUBCNL, MRPS23, TRPC7, EHMT1, CSF2, ATXN7L1, TEP1, CARHSP1, BCL11B, PTK2, WFS1, FRMD3, PACSIN2, TRNP1, FAM241B, FAM20B, GSE1, CALML5, FOXB2, IRF2BPL, RPP25, MROH2B, PSD3, EVX1, CIT, TSC22D3, FAM124B, CIPC, C8orf89, ACACA, RGS3, SMAD2, SUGCT, TNR, PANX1, BARHL1, FUT8, PNMT, NHLRC3, TBC1D2, OPCML, RPTOR, IGLON5, SLC35D4, CHORDC1, SULF2, GTF3C1, AP1S2, TXNRD1, GYPC, ZNF664, SSBP3, PPP1R14C, PTPN1, GAK, NPL, FAM124A, NBAS, KCNIP2, ZNF367, PSMC1, AHCY, LMNB1, MSC, CHSY1, CDH2, GRIA1, SPATA13, SPRED1, ROR1, RFC3, MSX1, FZD8, NR2F1, TMEM40, ZNF587, C4orf51, SEMA6D, SRGAP1, MIEF1, KIF16B, DACT1, CCR4, TMIE, SCN7A, ATXN7, RAPGEF1, NCKAP5L, SIPA1L1, LMX1A, IRF4, NDFIP1, PTHLH, NRIP1, LRRFIP1, SEC31B, HDC, RIPPLY1, MYRF, GNA12, NEFL, HRH2, MX2, ABTB3, KIAA1671, MPPED1, SNN, FBLN5, AGPAT3, EVPL, ACSS1, ARG1, NCOA4, DDX18, HEG1, MAP3K9, FRMD4B, FBXO3, TASL, PRPS2, TACC1, PLET1, RAB38, SPDEF, PDE9A, UBE2V2, DLGAP1, LEMD2, ITGA5, SLC2A9, RAB11FIP4, GINS3, SOX14, MYO6, ACVR2A, AIRIM, POU3F4, ORAI3, CBFA2T3, GPR39, CER1, SMARCA2, CDCA7L, TCP11L1, ETAA1, KCTD11, VPS37A, CABP1, MED30, KCNT2, PRDM12, PGD, SHISAL1, BCL9, GLIS3, FNDC3B, RXRG, OR5AU1, GALNT17, SPOCK1, DUT, BCL9L, SOX21, EPHB1, SULF1, SOX4, ZFP1, EFNA5, IFRD1, PTPRS, TNFRSF8, AMELY, GCNT2, NOL3, PDHB, CD274, GRM2, PTN, TESC, SMOC2, NUF2, PRKG1, GC, NTF3, GOT2, KLHDC7A, SETD4, GRIN2A, FLRT2, TNIK, BRINP3, CLK1, PLSCR4, KCNH6, MSL1, RPH3A, SEC16B, RPA4, LYPLAL1, SATB2, CCT6B, GFRA1, SOWAHC, BCKDHB, RBM47, GNPDA2, CARMIL1, LYPD2, ADGRL3, CD22, VPS37B, ZBTB40, LASP1NB, DOK4, NAV3, SH2D4B, COX7A1, EPAS1, CENPP, UBE2NL, TGOLN2, CACNA1G, HHLA2, MICALL2, STPG3, HDAC9, PLXNA1, TMEM222, CCRL2, PLXNA2, SMKR1, HELZ, OR52K2, CNTNAP2, SNRNP35, ENOX1, FLT1, DIAPH3, SLC20A1, CTAG1B, MAPKAP1, MCC, GATA4, ZNF326, L1CAM, KCNA1, SMCO4, ZNF691, SLC1A7, BICRAL, TMCC2, CDK15, ODF4, XKR6, CFAP95, PARN, PTPMT1, FADD, RYBP, CD101, SKA1, SRSF5, HEXB, C14orf180, MEIS1, KCNG1, CHIT1, IL1RAPL2, CLSTN2, PDE4B, GABRA5, RPS14, MYMK, DENND1A, DUSP4, RUNX3, C1QTNF7, SPACA9, OXNAD1, TMEM132B, SEMA3F, ARTN, PRDM8, BCL2L11, LRRN2, LSM4, VGLL4, ADD1, FAM181B, CKM, PSMG4, CRIM1, RASSF3, UCK1, XPC, ADCY9, SMAD3, SFR1, CLRN1, ATP5MC3, APP, OLFM4, HPN, TYW5, JADE1, REPIN1, PRKCH, PFDN1, COL6A5, TRIM42, FANK1, TMEM131L, HTR1E, SIAH2, SASH1, ABI3BP, SLC15A4, GALNT12, SYTL1, ISX, RASGEF1C, TM4SF4, SMARCE1, ZFAND3, KLF9, PADI6, LRRN3, GADD45B, SLC1A5, PAX7, AAR2, DAW1, ECE1, MTHFS, CMKLR1, IDH2, OR6V1, GCFC2, HS1BP3, GPR26, DUSP26, SMARCA4, LRRC8A, CACNA1I, SLC2A13, OTOP3, CHRNB3, CDH4, ATP7B, TGFBR3, VANGL2, GRM4, PRKD1, ATP11A, ACBD3, PROKR2, PTPRG, EPHA4, ATOX1, LAMC3, ABHD12B, SLC52A1, HEY2, DAB2IP, DLG1, CRYL1, SPATA31H1, LAPTM4B, SHROOM3, MYH11, USP12, PAX2, DRD5, DCTD, MBNL3, RRAGC, THBS2, ZNF516, TMPRSS13, PAX9, IER3, SNX29, DOCK2, LHX1, DPP10, SEMA6B, LY9, RTN4R, SOX2, MDGA2, MAGEF1, SYT13, KIT, LGI4, GAPT, TMEM9, RIOK3, TRIM26, ABCC4, NR5A2, SAMD11, SBK2, CXCR4, ARHGAP35, RFX4, TTC36, MTMR1, MYT1L, KLHL29, NLGN4X, USP25, COQ2, MAST2, TET3, NUP214, SLC20A2, RPL39L, IRX4, CC2D2B, SERPINH1, NOD2, RPL38, CTLA4, MAPK10, ADAMTS16, C19orf44, CUX1, PLK2, ETV7, CFAP46, VSTM5, SLC1A3, CENPF, LMX1B, DLG2, KIF26A, GATA3, SLC4A5, FZD7, CEL, ST7, TP53AIP1, FYN, EBF1, ADRA1B, TBCEL, SALL2, STX17, ARHGEF28, GAS7, TPM2, PTH1R, EOMES, MGMT, CPNE4, BORCS6, ADAMTS8, RABGAP1L, EXT1, TPBG, BRIP1, KLF7, BMP3, WDR11, ALPK2, STX8, FSCB, CEACAM1, CCDC3, CHMP1B, ANGPTL4, HIF1AN, NDST1, ENO4, TRABD2B, CYP1B1, SIM2, CASZ1, C1orf226, LRRC1, IRX1, PNLIP, NSMCE3, SRP9, AHDC1, ITGB5, PAFAH2, GNGT1, NT5C2, FAT3, SHISA6, CD226, ANO4, HERC1, HIVEP3, TMEM154, SNTG1, GLIS1, ENPEP, PIK3CD, CYP11B1, HAND1, ZNF385C, GJD4, PJA1, TMEM14C, NELFCD, TCOF1, MYOM2, CYGB, MAOA, GPER1, CNOT2, MALL, AKT1, C11orf91, RBBP8, STX6, RMI2, THOC1, SNAI1, MACF1, RTL5, ZNF362, DOK6, IMPA2, ARRDC4, JAKMIP1, KCNJ5, MITF, OTX2, SARAF, HABP2, VWC2, TNP1, ANAPC16, CPNE5, LDLR, NLRC3, PTPRJ, ZHX2, RAB3B, KCTD16, HIVEP2, RORB, CTIF, TCF7L2, PLXDC2, H2BC9, ATP5PD, SYT7, USP13, WDR93, SYNE3, DACH1, JPH4, LRRC74A, ARHGAP26, SAXO1, SKAP1, TMEM200A, PKDCC, KCTD8, DIP2C, BCR, MELTF, CCDC90B, TSPAN9, SAXO6, IPO5, RCC2, NUMB, CDC7, KDR, FRAS1, ALX1, PTAFR, LIMCH1, JAK1, SMARCD3, FGD4, HS3ST1, FMOD, CLDN11, SFRP1, BDH1, PARP10, TXN2, GPC4, NRXN3, RASGRP1, TBX3, BTG2, SETD7, KDM4B, APOL3, DIAPH1, MDGA1, TMEM38B, GFRA2, LSM14A, CPN2, TRMT9B, PSMB5, PDGFRA, SERPINE2, SFSWAP, TIAM1, CCDC33, KANK1, LSM8, BCOR, BRDT, EXOC5, TBC1D32, ADGRL2, TTLL12, NINJ2, RBM20, RRAS2, CDH23, CIBAR1, KHDRBS3, HES1, ANGPT2, NAT8, PSMB1, ETS1, ETV3, KSR1, KCNMA1, HCN4, ART1, ICA1, GRID1, CSMD2, ZNF519, PLEKHM3, KCNMB2, SPATA31A6, CHN2, SLC19A1, GPR45, RUNX1, EFNB3, WDR27, ZIC3, LYPD1, PROSER2, KLF4, EML6, CEMIP2, NUP133, SLC22A23, STARD13, MAN1C1, SLC30A8, ICOS, SNAPC5, LRRC43, QRFPR, C8orf48, ARHGEF10L, EPM2A, ABCA4, PIKFYVE, P3H2, RGS9, CCR2, HRK, KCNN3, MCTP2, ISCA2, PARD3B, DKK4, ARID4B, FAM9B, WIPF1, C12orf75, TRIO, TBC1D9, KCTD3, CBLN1, FRMD1, CDKAL1, EPHB3, PAQR5, COL13A1, PIEZO2, SLC7A8, DLC1, FIBIN, ADGRB2, EXTL3, STRIP2, TAS1R2, UGT1A9, PCOLCE2, CAPN8, CHRNA7, CCDC88C, DKK1, PLAUR, PDZRN3, CDH22, GNA14, SH3YL1, CCL26, PBX1, ADAMTSL3, AUTS2, TRIM32, HUNK, PLXNA4, GATB, KIF5C, POLR2F, COL23A1, TRIB2, NPFFR2, ARID3B, TPRKB, CCR7, TLE4, HS6ST2, AGO2, PLPPR1, FHIP1A, LMOD2, TNFSF14, MAP3K1, CTDSP1, ATRN, POLL, PRELID2, EIF2B2, LRRC2, DICER1, PSME3IP1, NFAM1, FSIP1, LHX5, CDK17, ATP6V0A1, SYNPO, CYTH1, HOPX, TAFA3, GDF10, KLHL6, SALL1, FAM81A, INTU, CSTA, PIP5K1B, GRIK3, ST6GALNAC3, PARVG, TMTC4, ANKS1B, SLC9A8, TMEM44, SV2C, IL2, VDAC1, LINGO1, FIGNL1, UBE2O, SALL3, WDPCP, PPP1R15A, CACNA1C, ZBTB7C, PCSK2, UBALD1, RBFOX1, SPATA31D1, BHLHA9, SLC39A14, ID4, GET4, EPN2, MYOF, ABCC3, LSM3, SPRR2F, C1orf94, BMF, ABCC1, FOXP4, IQSEC1, HACE1, NOS1, CDCA2, CACNA1B, SYNJ1, PRDM1, FCRL6, FAM131C, ALDH1A1, LRRC56, AZIN1, TACR1, RALGAPA2, ATP2B4, PDE1A, CES4A, DNALI1, SLCO3A1, DEUP1, PTPRO, ZFP90, CTDSPL, SPATA2, CD8A, CCDC93, SH3PXD2A, CXCL12, SFRP2, KCNK12, SLC9A9, TPM1, GAREM1, ANGPTL2, UNC5D, BARHL2, ARSI, APCDD1, SBF2, HPCAL1, CMTM7, ARK2C, NR2E3, ANGPT1, ARHGAP30, RHOD, RAB7A, PRCD, SLC1A2, CYP2D7, ZDHHC19, ALPP, GPR176, ZSCAN5A, PUS10, ZNF804A, XPO6, FOXC1, MID1IP1, CPOX, SOX11, DNAH1, HK1, FKBP5, TPGS1, ASPHD2, FRZB, APCDD1L, LRRC30, TTF2, GPR12, TIMM21, SPRY4, LDLRAD3, RXRA, TBX4, ADGRG1, CACNA2D3, TIMP3, PTGFRN, PGM3, KYNU, OPRK1, JCAD, TNRC18, ATP6V1E2, C5orf15, CSK, EFNA3, NOD1, TRPC4AP, PKP4, EXOC1, LDLRAD4, SCCPDH, COMT, PGBD5, TEAD3, FLNB, LMO2, ZEB2, IPMK, XPNPEP1, CLIP2, KCNIP1, POC1B, ANXA13, PCBD1, FGF4, SHROOM2, SIX3, SELENOW, SDK2, CDH1, UBR5, GATAD2A, SEMA5B, TSPAN17, NPAS1, BIN1, EPB41L4A, IFT43, ERCC6L2, VANGL1, ST8SIA2, WARS1, CLXN, CASP3, SLC44A3, TENM1, PIK3C3, PHLDA1, EVL, MTCL1, CCNH, TNS2, GLIPR1, FSTL4, NKD1, PLXND1, CAP2, E2F8, ARHGAP20, PCBP3, TTPAL, SESN3, KCTD15, TENM3, ZNF507, PPP2R2B, PPFIBP1, RYK, MYO5B, GABRP, ADGRL1, SLC45A2, SLC51A, SLC25A13, NAV2, GABRG3, MFHAS1, CXXC5, WNT7A, KLF6, GCNT1, SNX20, TIPE1, MAB21L3, SLC15A5, FUT5, DRD3, MBD2, CLNK, PLCB1, CD83, GOSR2, CAPN13, TINCR, WNT3, IGF1R, ZNF423, PCNX2, IGLL1, CWC27, CDC16, UBE2H, ASTN1, CEACAM21, ANKRD55, BICD2, SP6, ARHGEF10, KCNK9, RCC1, F3, FN1, NAPG, EBF2, MESP1, ZBTB10, HTRA1, NUP93, TGFA, SHANK2, BAALC, IKBKB, FOLR1, PIK3R1, CHRDL2, GALNT15, GLS2, STC2, ME3, IKZF3, GPRC5B, CHRM5, CRYGN, HNMT, ANK2, DISP3, TMEM33, VWA3A, SLC7A1, ADHFE1, RPL22L1, CEP55, SV2B, AOAH, C8orf34, FXN, CDK18, ELFN2, TBX2, SRSF7, DACT2, AKAP7, DYNC1I2, RHOH, CA8, FUT9, LRRC47, TRANK1, UACA, IGSF21, COL6A1, CHST11, FGF17, NRXN1, IER5, THSD4, SMYD2, MOG, TMEM190, NMBR, PPP1R12B, CTTN, DIPK2A, ARAP1, RBM38, NXF1, ARL4C, SPTBN1, AOPEP, C2CD2, NDUFC2-KCTD14, NXN, ESRRB, PRRC2B, LRIG3, ANGPT4, LRRK1, HEXIM1, MARK2, MTHFR, SMTNL1, TCF4, RBMS3, SATB1, OR5M11, KDM4C, TTC9, IL37, SLC16A2, BTBD9, TACO1, DRAXIN, TSSK4, IFT70A, POLE, TRIM15, ATPSCKMT, SI, ADGRD1, EPS15L1, SCARA5, ALDH1A3, TRAPPC10, PRR5L, OVCH2, LRP6, ROR2, KIF4B, WWP1, FRYL, MAP3K7, TRAPPC9, KCNJ12, OLFM1, DDX59, FBN1, KLF3, TP53BP2, NMNAT2, PFKP, PGRMC2, CRABP1, DKK3, NTN4, MICAL2, EHD2, KCNK5, FOXL2, CST5, BRINP1, LYZL2, ZMAT4, PNOC, FBXW8, B4GALNT2, CA14, ENPP1, UTP18, ST6GAL2, HVCN1, OMA1, FAM180A, PCED1B, MRTFA, ADCYAP1R1, UBR4, TOB1, NCAM1, RHCG, UNC5B, STIM2, SIX5, NFKBIA, SKIC3, VEGFA, EFNB1, MPP2, CYP1A1, GALNT2, AACS, VRK1, NTF4, NR3C1, RUFY4, ST6GAL1, WDR59, SIPA1L2, PCDH7, CYP26A1, NKAIN4, IREB2, KCTD21, IRX3, CCDC196, UTP14A, SSU72, LRP8, LGI1, PALLD, FAM170A, TBC1D23, APC, GMPR, C2CD5, TFRC, SLC26A5, DAGLA, TRIM2, ANKS1A, BTBD16, MIDEAS, PRMT1, TIMP1, MAGEL2, MLN, NCOR2, SQOR, RASAL1, SDK1, CARTPT, PARP1, CPN1, ANKS6, SCUBE3, OSTF1, TMEM184A, POU2AF2, PPP6R2, PPP1R16B, TENM2, CLMN, ARHGEF19, CCDC85C, IYD, PSMB2

Column: mmc5.xlsx-1_WT_enriched_over_IgG-Unnamed_0
Caption: results identified successful immunoprecipitation of the EOMES protein within both cell populations (Figure S4B, **Table S4**)  Table S4. Differentially enriched proteins within the EOMES interactome between GATA6+/+ and GATA6−/− cells at day 2 of differentiation, measured by RIME analysis, related to Figure 5
Genes (48): UGDH, TEAD1, MAGOHB, RFC5, RPRD1A, PRDX4, TEAD4, WIZ, RPS27, GLRX3, TNPO1, RPS17, ACIN1, ECPAS, NACC1, TRMT1, LIG3, TBCA, U2AF1, NUP50, UBTF, ADSL, SEPTIN9, PLAA, LOC102724594, AHDC1, RNPS1, PDCD6, CDK2, RPS15, SPDL1, SALL3, SSBP3, KDM5B, EIF3I, MAGOH, NXF1, MED24, RPL21, RERE, CPSF1, SMAD4, PRDM1, PRDX2, TCF12, RFC4, RXRA, SNRPD1

Column: mmc5.xlsx-1_WT_enriched_over_IgG-Unnamed_4
Genes (261): CACYBP, NASP, GATA6, RPRD1B, CBX3, HDAC2, EEF1D, SMARCD2, CPSF7, CSNK2A1, GTF2I, EP300, PUF60, GMPS, RREB1, EOMES, SALL2, SALL1, MTA3, EWSR1, GTF3C2, SMC1A, CPSF2, SNRNP40, SRRM2, SON, OGT, PATZ1, ZNF281, EP400, SALL4, WDR5, HCFC1, GTF3C5, NOSIP, RBM17, SERPINB9, TAF15, ZMYM4, SMC2, CAND1, CALM3, CTBP2, PPM1G, RBM4, RCOR2, DDX42, ENC1, FEN1, ZNF532, PTBP3, HMGB3, CBR1, RAD50, PDS5B, RTF1, SUPT5H, CSTF1, BCLAF1, PRPF6, ZIC2, CARM1, CREBBP, GTF2F1, ZNF217, SSRP1, SRSF6, PSMD3, PRPF40A, TLE4, PRPF3, ADAR, FUBP3, PTBP2, EIF1AX, STAT3, CELF1, NCOR1, PRPF4, MAPRE1, SRRT, GATA4, CDC5L, SUMO2, CSNK2A2, PSIP1, MAGEA4, SMARCA4, EIF1AY, TCERG1, DHX38, MRE11, RBBP7, HNRNPLL, EXOSC10, DNAJA1, RNF20, CALM2, CTBP1, IRF2BPL, RAVER1, LIN28A, DHX36, MTA1, KDM3B, TCF20, CRNKL1, CECR2, TRRAP, PUS7, USP39, LDHB, BAZ1B, SNRPD2, LTA4H, GTF3C4, SMARCB1, PSME4, GTF3C1, CSTF3, DNMT3B, SART3, TRIM33, ZMYM2, LDB2, MACROH2A1, MBD3, MSH6, HDGF, LDB1, ETS1, WDHD1, DNMT1, YLPM1, SMARCE1, SNRPA1, POLE, NSUN2, SMC3, SNRPA, DNAJC8, MIXL1, CBX1, ARID3A, PPP2R1A, SSB, DNMT3A, DEK, NUP153, STRBP, VRTN, RBM15, TOP1, KIF4A, PSMD5, RPS14, ZMYM3, GATAD2A, PPP1CA, RAD21, LMNB2, CHD4, ARID1A, DHX16, MDN1, SUB1, STAG2, RBM39, POLR2A, TIAL1, POLR2B, HSPA4, GTF3C3, DPF2, SMARCC2, RECQL, USP11, SF3B2, SART1, PDS5A, RBM12, ADNP, BEND3, HNRNPUL2, SNW1, SMARCA1, SMARCAD1, RIF1, XAB2, RPL11, TRIM24, MTREX, CALM1, RPA1, RPL31, SF3A3, CHERP, GATAD2B, MTA2, PAPSS1, RCC1, KDM1A, U2SURP, OTUB1, ZNF326, TLE1, EVX1, PBRM1, CBX5, HELLS, NCBP1, MCM6, RNF40, NUP133, FIP1L1, ZHX2, FBL, USP7, CHD7, NCOR2, API5, LUC7L, RPL18, HDAC1, RTRAF, SEPHS1, ZNF609, BUB3, ACTL6A, EIF5A, MCM3, POLD1, SET, SUPT16H, TPX2, UCHL1, XPO5, HMGB2, ARID1B, TBL1XR1, MACROH2A2, SYMPK, RBM25, SUPT6H, PLRG1, SF3A1, PSME3, HAT1, GSE1, ARID3B, NUP107, TSR1, SIN3A, SUGP1, MSH2, SRSF2, SMARCD1, CCAR1, CHD8, NOP56, POGZ

Column: mmc5.xlsx-1_WT_enriched_over_IgG-Unnamed_8
Genes (55): LHX1, SARNP, CSTF2T, CNN3, ALDOC, LUC7L3, SOX17, USP48, FERMT2, CDC73, BRD4, NELFE, GTPBP4, WDR33, RPL27A, CKB, ZFR, NPLOC4, TSLIG3B, NELFA, RPL35, WBP11, LRWD1, UBA1, CPNE3, INTS1, PABPN1, CTNNBL1, BANF1, FABP5, DDB1, JUP, SLTM, MKI67, NUP155, DPPA4, HMG20A, FOXK1, ACAT2, DIS3, MED12, QKI, RCOR1, ZIC3, CHAMP1, PNN, SRRM1, KPNB1, DARS1, DKC1, DCAF7, WDR70, TCEA1, PRPF31, CUL3

Column: mmc5.xlsx-2_KO_enriched_over_IgG-38_elements_included_exclusively_in_2_KO_R1
Genes (38): CLIC1, PSMC6, TCF4, RPRD1B, USP5, DARS1, USP39, QKI, JUP, BANF1, CKB, NUP50, MASTL, ZMYM3, RBM10, DNMT3A, ZIC3, DDOST, CNN3, PRPF4, CUL2, EP400, RPS17, SON, PPP1CA, TNPO1, CPSF1, VDAC2, XPOT, CAPRIN1, TEAD4, NELFE, CPSF7, CPNE3, DNAJC8, PSMD3, SUGP1, LIN28A

Column: mmc5.xlsx-2_KO_enriched_over_IgG-225_common_elements_in_2_KO_R1_and_2_KO_R2
Genes (224): HDAC1, SSB, BUB3, SNRPD2, HNRNPUL2, MTREX, RPL11, CBX3, EIF3I, MTA2, SMC3, HMGB2, API5, LUC7L, SMARCD1, TAF15, DNAJA1, IRF2BPL, RFC5, SALL2, STAG2, GATAD2A, CSTF3, U2AF2, TBL1XR1, MAPRE1, FIP1L1, HNRNPLL, GTF3C4, ARID1A, SUPT5H, USP7, SMARCA4, POGZ, SSRP1, NOSIP, POLR2B, EIF3D, NOP56, WDR5, GTF3C2, GTF3C3, DDX42, HCFC1, CALM3, CDC5L, SMARCB1, MTA1, RNPS1, ZNF532, SF3B2, CECR2, TLE4, PRDX4, XPO5, GTPBP4, SERPINB9, SRRM2, VRTN, CALM1, RAD21, RCOR2, ACTL6A, U2SURP, EWSR1, CHD4, PDS5B, CSNK2A1, NCOR2, SRRT, NACC1, STAT3, TCF12, RPL21, POLD1, SMC2, OGT, TEAD1, MSH6, GTF3C1, CALM2, PSME3, KPNB1, SMARCC2, SIN3A, ARID3A, NUP133, TRRAP, YLPM1, PRDX2, SUPT6H, MCM6, HSPA4, RPA1, SART3, UHRF1, PRPF40A, WIZ, SF3A1, IQGAP1, ZIC2, PTBP3, SET, STRBP, HMGB3, RNF40, NUP153, SMARCE1, DDB1, SEPHS1, CTBP1, GLRX3, TLE1, GATAD2B, GMPS, ALYREF, BAZ1B, PRPF6, ADNP, SNRPA, ADAR, RECQL, CREBBP, RBM4, PABPC4, RIF1, CHERP, ZMYM2, MKI67, CHD7, ZNF281, SMARCAD1, CSTF1, DNMT3B, CAND1, TRIM33, TPX2, CELF1, MBD3, DPF2, DNMT1, RPL31, SMARCD2, SALL1, HAT1, PDS5A, MDN1, KDM3B, CBX1, PTBP2, DHX38, RBBP7, MCM3, RBM39, SF3A3, RPS14, FEN1, RNF20, ARID1B, ZMYM4, TCF20, TIAL1, SYMPK, EIF5A, BEND3, MTA3, MSH2, ARID3B, RAVER1, SRSF9, HDGF, MACROH2A1, CBX5, RBPMS, SALL4, CARM1, UGP2, EIF3F, EOMES, POLR2A, SMARCA1, PBRM1, RPS29, SUPT16H, SUB1, RREB1, HELLS, WDHD1, HDAC2, PPM1G, SNRNP40, BCLAF1, ZHX2, MIXL1, CTBP2, KDM1A, CHD8, PUF60, SMC1A, AHDC1, FUBP3, PSMD5, CCAR1, TOP1, RBM12, PSIP1, MRE11, INTS1, RPL35, ZNF217, RAD50, PLRG1, PRPF3, GTF2I, RBM25, EP300, TRIM24, RPL18, KIF4A, ATIC, LDHB, FBL, TCERG1, SNW1

Column: mmc5.xlsx-2_KO_enriched_over_IgG-38_elements_included_exclusively_in_2_KO_R2
Genes (37): PAPSS1, SNRPN, ADSL, UBA1, GTF2F1, LDB1, PCNA, SRSF6, NOP58, SEPTIN9, XAB2, EIF1AY, PIN1, ZNF326, PLAA, SALL3, EIF1AX, HINT1, EXOSC10, CPSF2, VRK1, PDIA3, IK, POLE, DHX16, CSNK2A2, RPS5, CACYBP, NUP155, TCEA1, ARCN1, METTL3, RBM17, PSMD7, ATP5PO, NSUN2, EIF4H
